Source: Rummagene, which extracts columns of genes from supplementary tables. Genes are given as human symbols even where the study used another organism, and not in the table's order.

Genes (39): GCA CETN1 PROM2 CERS6 CCDC17 CDRT4 FSCN3 ARFGAP1 RPS4X RERG MSMO1 CRAT ARHGEF10L ARSK NUDT12 TMEM225B LGR4 LMO4 POMGNT1 ZNRF4 LGALSL ADA2 ARRDC3 DNLZ MAN2B2 PRM1 RAB27B GPAT4 TMSB4Y CDC20 ADA ITGAV UBL4B CD164L2 PRM3 IQCF5 TEX44 HIP1 C16orf78
Column: 12917_2020_Article_2373.nxml--Gene_symbol
Caption: and (iii), 41 differentially expressed genes were found in common (Fig. 1D and Table **2**)  Differentially expressed genes in common for contrasts (i) high versus low hyperactivity at day 0 in Landrace and (iii) high versus low change in levels of hyperactivity between day 0 and 96 h storage in LandraceDNLZRAB27BRPS4XMSMO1LGALSLARSKTMEM225BCD164L2ARRDC3RERGARFGAP1ITGAVnovel geneMAN2B2CRATGCAUBL4BPROM2IQCF5HIP1ADA2LGR4GPAT4FSCN3TEX44LMO4CERS6TMSB4YCETN1CDC20PRM1POMGNT1CDRT4PRM3ARHGEF10LZNRF4NUDT12C16orf78CCDC17ADA

Genes (57): ARL8B TMEM89 CYB5R3 RPS21 PRKCSH PCYT2 PPP2R5A HSPA2 IMPA1 FKBP2 PSMB4 SH3GLB1 ACTL9 DSTN IL4I1 GOT1 TPI1 SPMIP10 DCTN1 ART3 HSPD1 PTGES3 MNS1 DPEP3 EEF1G H1-7 YWHAE BPIFA3 EEF2 NDUFA11 GANAB NPEPPS ATP5ME LONP1 CHCHD6 GAA LYZL4 COX5B SPMAP2 CST3 PSMF1 GPI TIMM50 ARSA NUDCD3 CIMIP1 MPC1 DPP7 VARS1 TEKT5 ACO2 ACADM AP2S1 PSMB6 REEP6 CAND1 ETFB
Column: 12917_2020_2373_MOESM6_ESM.xlsx-Ark1-Gene_ID
Caption: in contrast (i) were the same as their differentially expressed proteins [See Additional File **6**]  Additional file 6. Overlapping results of contrast (i) and proteins involved in human sperm motility. Comparison of our results with the study of Amaral et al. [19] showed that 57 out of the differentially expressed genes in contrast (i) were the same as their differentially expressed proteins

Genes (1783): LRWD1 ART3 ATP1A2 COQ9 PLEKHG2 HDAC11 WDR46 RSPH14 MLLT6 RPS6KA2 GOT1 PTK2B RIMS3 MEPCE MYO19 YWHAE IFT54 MINK1 GPR135 MYO7A RFX1 TTC21A PRIMPOL CSTL1 SF3A1 ERGIC3 CRLS1 NQO2 NPHP4 CATSPER1 PHF20L1 TWF1 HSPBP1 IQGAP3 FAM117A TPR PCNT LIMK2 MAPK8IP3 LSR USP25 ZNF142 TM9SF3 LPIN1 SLC12A5 RNH1 HMOX2 CANT1 RPS26 ITIH5 HHAT RIPOR1 ADA PSMA3 MPRIP RANBP9 KRT32 SPATA32 MMEL1 RASA1 MAPT BAD GPC2 SMARCAL1 SRMS CDC42BPB DDX1 SPATA20 FAM78A HSPD1 SGSH EXOC3L1 CREB3L4 LTBR PRPF31 PEG10 YTHDC1 GALE FOXM1 CCDC157 MARCHF11 RUVBL2 PIAS3 TACC3 DNASE1 TUBA8 KIF1C NPTXR MBTD1 RIC8A C16orf78 CSNK1G2 TBCK BTF3L4 AARSD1 BBS7 ABCC10 TRAPPC2L SPHK1 GRHL1 PRCC DLEC1 CDV3 TNS2 TMEM151A GSTCD UQCRC1 TIPARP CUL3 WDFY2 LIFR SYT2 ZNF335 CELSR2 CCDC196 TSSK1B SIRT1 FAM8A1 RRP1B PCOLCE MYH7B ABHD1 NGEF NELFE SUN2 DPH2 XYLT1 MAP3K11 KDM4A CFAP141 AASDH RPL7A DMAP1 ZNF444 ETNK2 ACTL7B PES1 TRAF4 COX6A1 TSGA10 C1orf56 CD59 CNTLN PDZD2 HYAL2 RBM46 DDR1 BET1L PCGF2 ID4 CLPTM1 SLC6A13 PEMT IKBKB PKDCC FGF6 CLN6 SZT2 CACNB2 MYRF PTPN6 GDI1 OPA1 POMT2 PICALM CDKAL1 ZC3H14 THAP4 MYO10 PYM1 ZNF200 KTN1 ANKS3 GDAP1L1 KIF17 WDR62 GANAB SUPT16H VARS2 FAM181A STARD10 APAF1 RANBP1 TBATA DRC9 EXOC3 MRC2 CAPZA1 SAMM50 WDR53 NPEPPS VPS52 TRIM42 ANKS1A GOLGA7B PREPL CIC FBXO10 BAG6 GMPS XPOT KSR1 STARD4 PTK6 RNF123 STAG3 ATP4A TMEM147 NEMF CACUL1 STK31 MAST2 CCDC71 TCOF1 DSTN BRSK1 SCAMP2 TLCD3A SYT9 DNAH2 MYH3 ADA2 CCDC33 RIOK3 EBNA1BP2 HLTF HLCS PHF1 DRC3 ARAP2 FDX1 DCAF17 HCRTR1 CAPG ATG12 NCOR2 FAM131A PHYHIPL AP1S2 POLR2F GNAO1 ADAM32 TRIP6 MDC1 SDF4 UNC93A SF3B5 CFAP157 NT5C SECISBP2L CASZ1 SHTN1 OTOG AKR1B1 CD4 GNA14 PLCG2 ENO3 METTL25B DAGLB PDE4A LMNA GABBR1 HECA ITPR3 ATN1 GLB1L2 GNL1 SPTBN1 GAS7 RER1 PIK3R6 FEM1C FAM187B DENND2B MTA1 DPY19L3 SLC35A4 SEMA4B PTPA WNK4 NBEAL2 PTCH2 LRRC36 FER1L6 DKKL1 EFHD2 SLC1A5 FZD9 PPM1J SLC34A1 FAM178B USP5 ADAM19 PIGO ACP7 MGLL TMC6 ZNF638 ZNF800 TDRD5 TTC7A TSLIG3A FBXO22 CIMIP2C TTC39B TNFRSF21 AARS2 PHLDB1 SACK1F CAB39L DNAH17 DENND6B RILPL1 TEKTIP1 RAB11FIP5 TNRC18 ZMYND15 VAV2 PLEKHH1 ATP6V1B2 DNAJC5 SGSM3 RPS21 CDCA3 IRGC ARSL DNM3 MNS1 EIF2A USP47 SLC25A46 YWHAG C19orf53 NAA15 ARRDC3 POMT1 RUSF1 TRAPPC14 ESPN PHC2 NAGA ETFB NUSAP1 TIMM10 MATK TRMT2A DNM1L CCDC34 SH3GL1 FLII TPCN2 TRMT1L TTC23L RNF146 SNX29 CEP104 MTOR FN1 DNAJA1 COMMD10 SPMIP5 CLSTN3 NEDD9 MTRFR TRIM28 WDTC1 BCKDHB CIAO3 MRTFA ACVRL1 IGSF9 RXRB SYT14 PRKCSH TBC1D8 RNASE1 MELTF PPP4R3B HDLBP MROH2A ITCH LMAN2 PPP4R3A RAB5C LAMA1 GAPDHS ZFP57 SPOUT1 HMGXB3 QSOX1 TTLL10 GUCY2D USE1 WDR91 CACNA2D4 B3GNT4 KDM4B PLA2G6 CLEC3B PCM1 TKT PLCD1 PPP2R5D ELAVL3 MICAL3 PSMD12 DECR2 PRPF40A SORBS3 MOB2 SOS2 DHX33 STK36 AP2S1 PHB2 BTBD2 MVB12B PIANP TPRG1L TNS3 SPART KIFC3 GPAA1 CFAP46 EEFSEC SPTBN4 CAPN11 TOMM34 GAPDH B4GALNT1 ARHGAP33 HMGCS1 ZMAT5 CRISPLD2 GRAMD1A GALNT16 GLYCTK RGL2 TBC1D12 FHIP2B TINAGL1 BAX SEC16A DERL3 SH3GLB1 CATSPERZ TBL3 REV3L HMBOX1 NSD2 SLC12A9 XRCC1 SLC30A3 MAP4K3 DLD CBY2 HIC2 RPS28 SCRN1 HORMAD1 CFAP99 STXBP5 TBCB PRR30 CIZ1 SLTM CEP290 GID4 WSCD1 MAN2B2 TALDO1 RSPH6A POLR3G NEIL2 CRTC2 CABIN1 N4BP2 GOLM1 BSPRY NUDT22 CENPT LRRC45 SEC22B LRRC75A GRSF1 RAB11FIP3 TMEM266 LNX2 DLG1 BCL3 PPP2R5A PDE2A KCNB1 PANK3 HSD17B13 ARRDC1 DUSP10 MYO18B UQCC2 SEZ6 STK11 LIN7C BCAT1 SLC4A2 SDK1 ANKRD35 ZNF394 PYGB NAA38 SOCS4 ABCC1 C19orf81 TUBA4A HEMGN SRSF6 MYDGF WDR74 INPP4A NIBAN2 JPH4 SAMD13 SYNGR2 ARSK SESN1 CCDC112 NHERF1 PRMT2 SP3 PLA2G4D DENND4B MFSD12 IFT172 MED6 LRCH3 ARL5A ZNF276 GNS PRPF40B SPACA9 TSLIG3C SH3BP5L SOFU1 RING1 WDR6 CEP131 SREBF2 PNPLA7 RREB1 WIPI2 ATL2 CACNG1 TMEM129 IGSF9B GBA2 MCRS1 NUMA1 TOP2B AZIN2 EIF3K TFIP11 SNRNP200 DPH7 SEMA3B ESCO1 IBTK ALDOA ZFPL1 ZBTB3 CGREF1 EMID1 RCC1L E2F4 PHRF1 INCA1 SDR39U1 MAP7D1 FNDC3A ATP1A1 SEC62 DGCR2 TADA3 CCNL2 VPS9D1 ADCK2 UBE2O ELAC2 PLXNB1 POLRMT MICAL2 HSPA4 PAXIP1 AK8 C11orf42 TAF6 NOS3 QKI PUF60 SCUBE1 POLE3 PLD6 TPRA1 USP13 SLC12A4 EFCAB9 PREB FKBP7 ZNF385D RNF19A KIF21B TRAIP ARFIP1 SFTPC ZC3H7B UQCR10 ABHD4 AQP8 UBE3D KIF7 PIGQ ZAN AGPAT3 LGR4 DALRD3 KATNB1 SLC5A6 TRAPPC8 SPRYD3 CCDC183 UPF1 ADSS2 NT5DC2 TAF2 ICA1L INTS12 SUMO3 CDK10 COL7A1 PRDX5 TMEM109 BMP1 GTF2A1 PLA2G4F NSUN4 ELF2 CDC20 HTT NME1 NCAPG REXO1 HERC6 GTPBP2 AZI2 SV2A PTDSS2 KPNA1 CENPE PPP2CB ATF7IP2 PACSIN2 BCLAF1 RNF145 AQP9 TEX44 TOX2 CCDC17 ALS2CL CCDC146 PPIG MAP1S HJURP TEX47 SUSD6 ALPK3 ANKRD53 FASTKD4 DEUP1 CBX1 PITRM1 ABHD17B ACO2 OSGIN2 ARHGEF40 BSN TKFC HIP1 USF2 TAF1C CCT8L2 SLC2A5 METTL8 ADAM11 SF3B2 PNPT1 HGS C20orf141 RAD51D CCHCR1 WDR86 CATSPERQ HIGD2A CACNA1S AKAP5 SSU72 SND1 CCDC182 MRI1 SLC4A9 TOR1AIP1 DNTTIP2 UNK SUZ12 MRPL55 ARHGAP23 LRRC56 STIM1 NAT14 ACE SLC25A3 PWP1 UBXN1 DMC1 UBA7 RPS12 IGF2R WRAP73 KIFAP3 PRPSAP1 C16orf96 C8orf82 ATPAF2 PLA2G4B ADAM7 TIE1 RASSF7 TMEM263 EIF2B4 COL4A2 GZF1 ARL16 RHOC DPEP3 AGPAT1 PLA2G4E PJA2 HSPA2 MEAK7 ABHD8 HROB SEMA4G ALKBH5 EIF3J MYH9 SYNGR4 POLR1A CCDC25 FRMD1 TFPT PPM1A USP19 PRRC2B ABCA4 POMGNT1 ARCN1 SNAPC4 MYOCD AMOTL1 ARHGAP1 FBXO24 SLC30A4 SIPA1L3 RPH3AL BUD23 SEC61A2 AP3D1 BTAF1 POLK ILK AP1M1 SLC4A11 NIPBL SHC1 KRI1 SPEM2 ACTR1B DZIP1 FARSA DHX34 SHCBP1L HDAC5 FAM209B PACS2 FCSK SGSM2 MAK16 ALDOC MED15 CRAT SAXO4 GALNT14 PLOD3 CELSR3 GABPA ACTN4 LMNB2 DAD1 CDC50A ANKS1B IQSEC1 VIRMA ZSWIM4 RMDN2 CLCN7 EEF2 RAB10 FASTK DDX46 FCHO1 LRRC8B SMARCD1 HSPB9 CSRNP2 ANGEL1 GTSF1 CDK8 HNRNPU PRR14 MAN2C1 ZNF513 ACSL4 SEC13 COL4A4 NPR1 NR1D2 SENP7 DAXX SPMAP1 PCYT2 CCDC187 PCGF3 TEX38 ABHD16A PRKD3 ZNRF4 SLC26A6 XRCC5 SPSB3 FUS TSGA10IP CLUH CLK3 NAA35 KLHDC3 AGGF1 DSCAM LENG8 ABCF2 IPO5 KHK PFAS TMEM210 SESN2 DTX2 C9orf50 RC3H2 CCDC197 PIK3CD PBXIP1 FBXL19 PCDH1 LMF1 DYNLL2 PHC1 DONSON SH3RF2 CEBPZ DNAL1 BAP1 SLC29A3 TRIM29 SCLY SPPL2C THUMPD1 CLCN2 ACTL7A SPIRE2 ORAI2 ARHGEF10 CCIN ZFHX2 RECQL KICS2 GEMIN4 EVI5L NET1 ATP13A1 CCT8 TBC1D22A SLC35B2 TMEM239 MARCKS ARMC7 DYNC1H1 WWP1 MAPRE3 PRKG1 DHX38 PEDS1 FADS3 RAP1B SPATA3 PASK LIPE TMEM115 ABCD4 ESCO2 FAM220A ST6GALNAC2 XYLT2 DHX36 PIP5K1C ARHGAP5 RTN4 DHX58 ACR MORN1 SLC14A2 BRMS1 RFC2 CAPN1 ATAD2 IPO13 PIH1D2 ATG4D UBL4B MEGF11 DTX3 PLEC SMCR8 ANKMY1 SPTAN1 AP4M1 TMEM86A AGO2 RBM6 SMC4 OS9 FRMD8 MOV10 LIMK1 ANKRD52 MRPS18A GET4 CDIP1 HDGFL2 ALYREF C22orf23 TMEM59 TLN1 GSTT4 PCMTD1 ARHGEF7 TRPT1 ACAP1 CIMIP4 PRPF19 NFE2L3 FXYD6 HSF1 TOPBP1 USP2 PPP1CB PFKFB4 KLC2 UBQLNL DUSP7 RBPJ UQCC5 AKT3 POGLUT3 SKOR2 INTS3 SERPIND1 PSMB6 ITPRIP ATG9A USP1 GMDS AP1B1 TNPO1 ARAP1 GPD1 ACTRT2 MICALL1 STT3A CAMSAP3 SENP5 AZGP1 RSPH3 KIF20B PCNX3 PRX CCDC39 INTS11 AASDHPPT DDOST LYZL4 USP50 RAVER1 HIPK4 RPL37 KEAP1 CASP3 ZNF512B CNOT3 IGSF6 NXF1 PLEK2 ROCK1 CD34 DNAJB8 MYL6 COASY TRPV5 CHCHD6 PTPN23 PSAP AARD ERF GGN GTPBP1 TMCO6 AUTS2 SIRAL2 CDCA5 CELF3 KCNH3 CABLES1 NCF4 SLC37A1 PGAM2 IL34 SMARCA4 ARID1B ATG9B ATG2A SLC2A13 NUTM1 NLE1 SOS1 RBM15B PIN1 SLC20A2 GGNBP2 RADIL SCAP PISD MMACHC MYCBPAP KLHDC2 CERS6 CCAR2 ZNF683 ZNF692 EBF4 FEN1 BRF1 WDR26 MPPED1 COX7A1 PRADC1 RPUSD4 DYNC1LI2 CCAR1 CEP83 WDR24 EPAS1 PPP1R9A DNMT3A ZNF541 SLC16A5 BEST1 MBTPS1 RASIP1 ESAM RIN3 PSMD3 ODAD1 RAB26 SORCS3 NKIRAS2 EEF1D METTL26 COQ4 PELP1 DOLK GOLGA4 SNX33 NFE2L2 CFAP184 PLEKHA3 PHYHIP GBGT1 AXIN1 ME3 RHOF RUNDC3A BLZF1 PDCD4 FRAS1 MTREX EHD1 DDX11 GCA TRAP1 NISCH CEP55 BRPF1 CEP95 DISP3 LMNTD2 BNIP3L FHL2 RPS15 PRR3 ELAVL2 ADAM10 ALK GSTK1 PPP2R2A ZSWIM1 STK11IP TMEM134 TROAP KIF5B EEPD1 PCIF1 HMMR XRRA1 ARRB2 GAA CIMIP6 AIFM2 DCUN1D4 PLAT NEK4 PTOV1 ATL1 SCRIB TMEM150A PCED1A DISP1 STX12 SORCS2 IFTAP UBE2G1 SAYSD1 KDELR1 CSMD2 NEURL1 SCARA5 BOP1 TRUB2 SPMIP10 PARP8 RUVBL1 ZNF395 ZER1 KIAA0930 GSK3A LRPAP1 PAAF1 INPP5F UBE2K LRRC39 AK1 GNB1 PPP1R12B ALOXE3 CATSPERG CLCN1 TMEM89 SP2 WDR41 DDX6 JPT1 CALCOCO1 DNAH1 TMEM42 STARD3 VPS45 SYCP3 DDB1 CSRNP1 DRG2 RAP1GAP MTHFR MBLAC2 CLTC IFT140 GTF3A MBD3 KAT2A SLC7A5 SH3TC2 TNIP1 IP6K1 CDK18 SLC3A2 CNTROB STK39 CTDSP2 SBNO1 RAB5A CAND2 NRDC STRN TAOK2 DPF2 CCDC124 FAM169A ACAT1 LIMS2 RPS9 AGBL5 PKNOX1 FAM53B HYI C1QC SLC6A6 NFIX DHX29 ELL ZSCAN25 RNMT RALGDS AP5Z1 LRP8 NBN SLC25A29 MACROD1 PPAN SULT4A1 PRRC2A TMEM94 ACTL6A CPEB2 MYBPC3 AKAP17A NEURL2 SCMH1 IKBKE ITGAV TBC1D2 RAP1A FBXO31 CUL4A SART1 PRAM1 PPP4C B4GALT2 DNM2 AUP1 DCAKD TOP3B CDC14B SLC25A23 BLTP3B COG5 YIPF3 U2AF2 SMC3 ESRRA CAB39 PDCD11 CA9 FAM171B PPHLN1 MRPS34 TMEM225B UCHL5 ZFTRAF1 PRKCZ PNKP CLDND2 RAP1GAP2 SLC5A2 VWA2 TMEM63A IRS1 MMRN2 FHIP1B CUL9 CCDC24 YIPF2 AGAP3 CRELD1 C6orf62 QRICH2 PPP1R36 SLC26A11 PLCB3 TAX1BP1 CLSTN1 SRSF1 TOM1 ARB2A WNT9B CYCS ACTR1A ARHGEF25 ENTR1 OGG1 ATF6B SPTBN5 NDUFV1 SLC25A39 DPP7 GID8 MBOAT7 LGI3 GNA12 EFR3A STRBP ESF1 DNM1 MPND CDR2L USP42 KCNK13 HIF1A LRRC41 PROS1 ADO CETN1 TRIM33 LARP1B DNAAF8 MAD1L1 EPHB1 TTC31 PSMC4 WASHC1 SLC2A8 COX17 YME1L1 CYLC2 TG AXL C1orf74 PI4KA CISD3 MRPL49 SHROOM3 RAD54L FOXP4 SIL1 RNF115 LPIN3 AXDND1 C4A SPATA22 AKAP19 LZTR1 CEP350 ELN GLIS2 UBXN11 BRDT PHACTR1 SEPTIN14 TMEM175 VILL CABLES2 RIPOR3 DDX4 GATAD2A RAB1B KRAS HTR1A ACRV1 TRAPPC9 SYNJ2 BAIAP3 ZMYND10 TPD52L2 TTC39C STXBP3 UBE2S FLNC CIMAP2 DNAJB14 ZBTB48 DYSF PKDREJ HIPK3 SAMHD1 CYP19A1 RNF181 SLC43A2 HMGN3 SDCBP2 GIT1 TSEN54 SELENBP1 MAP3K14 FBXO2 RANBP17 COPG2 TESK1 ZNF384 STX2 PAIP2 DACT3 UFD1 DGKD PLXND1 OSBPL1A UBE2U ARL4D PLXNA2 APOBEC4 PFN2 PITPNM2 NECAB3 FAM186A TMPRSS2 RIC3 FCF1 MLF2 SCNN1D EIF3F PRPF6 BCL7C HNRNPD ZRANB2 OBSL1 EPHA2 MST1 SEMA6C PDS5A CPSF2 FAM170B TAB1 LRIG1 HIBCH SERINC2 DAPK3 MMD ARL1 KLHDC10 MSI1 COMP ATOSB HNRNPH3 TMEM225 INPPL1 PML ABHD2 SBNO2 CERK AGL HNRNPM ETF1 ARL8B SPEF1 MEI1 GPSM2 DNTTIP1 AZIN1 RINT1 CLPB NKAPD1 ALLC DRC7 INO80D MRPL3 OTOF MAD2L2 TATDN1 CHERP CERT1 UBXN6 YIF1A FNDC11 UBQLN3 PER1 PPP1R18 CTC1 ZFAND5 IQCF5 API5 CYBC1 TEF TMC8 DBNL ELAPOR1 ATP6V0B GLCCI1 SLC30A10 PICK1 TLK2 C11orf71 WDR27 LPCAT4 AIMP1 ANLN VWA5B1 SMTN IREB2 TOE1 GNA13 PLOD1 EGR3 PCBP3 HFM1 ACRBP ADGRL1 SETD3 B9D1 ZMYND19 RPL35 OSBP2 MAPKBP1 FAIM2 RPL7 ULK3 MPL RBBP6 GTF3C5 AP1G2 TMEM214 ZBTB17 COL16A1 WASF3 ELP5 GUCD1 RETREG2 ARFGAP1 EMC2 SEPTIN12 SHMT2 LHX4 IFT80 PRKAA2 SNX13 KDM6B CSDC2 SEPTIN7 OGDH TRA2B PIK3C2A ZNF576 RNF40 MSMO1 UBE2H IPO9 EEF1G TP53INP1 FBXO44 DYNC2I2 TULP4 GRIK5 KLHL28 SAMD15 TFDP2 ANKRD11 SLC39A13 MIDEAS MSTO1 COPG1 SPAST CRY2 NADK KPNA4 TRIP13 SPATC1 CHRDL2 TUBG1 LONP1 ATP8B3 TBC1D32 SLC25A12 FAM13B USO1 CHD5 ENOX2 GSPT1 ANAPC2 PGAP2 SEMA3G MROH1 SIRT2 PTPRF IPO7 EPHA10 EIF3D LRRC14 MAPK1IP1L RANGRF F10 ALDH1A1 EXOC6 SH3PXD2A EVI5 IZUMO4 POC1A DAB2IP MKI67 KIF19 POLR2E ESPL1 CCDC167 WDR1 TEX264 PSKH1 FEM1A COL6A3 KLHDC4 RABGAP1L ACOT7 PKN1 SEPTIN10 SMC1B KCNH2 ELOVL1 TMEM270 VPS16 PLCG1 KIAA1549L RPAP3 MPC1 TBCD ZNF446 ESD DNAAF5 SUSD2 PHKG2 CCDC185 TTC28 CCDC154 ZDHHC7 SIKE1 DDX23 SEC63 H2AZ1 EIF2S1 SPATA24 BMPR1A F12 CFAP65 UHMK1 H1-7 RIPK1 SLC7A1 KIAA0586 MGAT3 G6PC3 MORF4L1 MRPL58 USP14 RBCK1 ACADM TYK2 FBXL3 KCTD2 EIF5B SENP6 TBL1XR1 SEZ6L PSMF1 SLU7 CCDC82 FARS2 MVP FBH1 PACS1 AKNA EPN1 TNFAIP2 TECPR2 GPI DNAI2 LRCH4 CELA2A VARS1 LRTM2 TPI1 TOM1L2 HERC4 CEP120 PPP4R2 SNX32 VPS51 GGT5 FBXW9 CRELD2 FBXO6 HSF2 TCN2 CDKN2D SUPV3L1 TPM2 PTP4A1 DAAM2 CFAP119 UBE2T HDGFL1 DLGAP4 SYNGAP1 RSBN1 PGS1 RPL39 PHAX CDH16 MADD GFUS ARHGEF39 CYB5R3 RNF44 ODF2 TMEM269 TOP1MT SLC25A6 PPP6R1 TAF10 TTC1 LAMB3 HEXIM2 SKIC2 KIF2C ZNF282 MGRN1 ACOT8 KIF3A FDXR NOL6 STRIP1 SPACA3 CACTIN STKLD1 CNTN2 NPHS1 C1QL4 P3H1 COL22A1 IFT57 APLF LNPK TM9SF2 DPP3 NRM TAF15 NMRAL1 CARM1 CAMTA2 DNAI3 PITPNM3 WDR36 OGA RIMOC1 NAALADL1 PNKD CAGE1 ZMIZ1 LRRC43 LMBR1L INO80E ZNF174 TMEM106B DHX30 ICE2 RARA CEP85L SLC6A15 TNK2 TSGA13 AGPS RCE1 CNGB1 MYO9B L3MBTL2 BLTP3A
Column: 12917_2020_2373_MOESM5_ESM.xlsx-Table_X1-gene_symbol
Caption: genes of contrast (i) were predicted to have a high impact (Ensembl VEP) (Table **5**)  Additional file 5. Variants occuring in differentially expressed genes. Variants in genes identified for hyperactivity at Day 0 in Landrace (contrast (i), Table X1), change in levels of hyperactivity between day 0 and 96 h storage in Landrace (contrast (iii), Table X2), and genes in common for contrasts (i) and (iii) (Table X3). The SNPs are presented with Ensembl gene id, gene name, significance level of differentially expressed gene (FDR), chromosome (SSC) and position, effect, impact, existing ID and SIFT score

Genes (53): ARRDC3 EMB ITGAV PRRX1 RAB27A MT-CO2 HSPE1 SLC40A1 WNT5A MT-ND2 ARSK MAN2B2 LUM CRAT CCDC17 CERS6 ZNRF4 EPDR1 ZNF662 MS4A2 MSMO1 ADGRG6 MT-ND1 ADCY2 PPM1K TMEM225B PLGRKT ADA RBM47 ARFGAP1 UBL4B GCA PTPRK CUBN MT-ATP6 ADA2 CETN1 POMGNT1 MT-CYB C16orf78 LGR4 EXOSC9 CDC20 TEX44 NR2F2 MT-ND3 MT-CO3 PLOD2 TMEM123 SPARCL1 IQCF5 PHYH HIP1
Column: 12917_2020_2373_MOESM5_ESM.xlsx-Table_X2-gene_symbol

Genes (23): IQCF5 CERS6 GCA ARFGAP1 C16orf78 CCDC17 CETN1 MAN2B2 MSMO1 LGR4 ARRDC3 TMEM225B ZNRF4 UBL4B POMGNT1 ARSK ADA2 CDC20 ITGAV ADA CRAT TEX44 HIP1
Column: 12917_2020_2373_MOESM5_ESM.xlsx-Table_X3-Gene_symbol

Genes (34): TM9SF2 EMC6 MAP4K3 P4HA3 BPNT1 IGSF6 SOS1 HPCAL1 TRAK1 HMCN1 DNAJB13 SPMIP4 FBXO7 ST8SIA6 SNRK NDUFC1 MGARP RBM47 CHRDL2 CTNS ABHD17C SEC22C SLCO2B1 TAX1BP3 MBNL2 ANKRD9 POLD3 NEU3 AKAP5 SLC44A1 NRP1 PRRG1 MRPL48 ODC1
Column: 12917_2020_2373_MOESM4_ESM.xlsx-Table_X2-SYMBOL
Caption: between the high and low groups of contrasts (i) and (iii), respectively (Additional file **4**)  Additional file 4 Variant case-control analysis. Chromosome, position, number of homozygous, heterozygous and total variants in cases and controls, Fisher exact test p-value for the case control allelic model according to SnpSift (CC_ALL, see Methods), and contrast for significance (Table X1). Consequence, impact, gene id, ensembl gene id, existing variation and SIFT scores are included in Table X2

Genes (94): MBNL1 LUM DNLZ RERG HNMT USP31 TMEM123 CREG1 PHYH CYP1B1 EXOSC9 MT-ND1 P3H2 GPAT4 MT-CYB PTPRK HSPE1 TM4SF1 PROM2 MT-ATP6 IFI30 DIPK2A WNT5A FOSL2 ARFGAP1 MS4A2 FSCN3 C16orf78 ARSK RAB27A SPARCL1 CETN1 RAB27B ADA LAMP2 CXCL10 B2M CD164L2 ITGAV RBM47 CERS6 LGALSL MSMO1 RNF128 HIP1 SAT1 CDRT4 SLC40A1 PLGRKT LGR4 ZNRF4 ADCY2 CUBN TMSB4Y PRM1 CADPS LMO4 GCA ARHGEF10L ARRDC3 SLC35G1 ADGRG6 PLA2G2A TNFSF10 PRRX1 TEX44 ZNF37A NR2F2 MAN2B2 EPDR1 MT-CO3 NUDT12 TMEM225B RPS4X GRIA3 ZNF662 ADA2 MT-ND3 IQCF5 CDC20 MT-CO2 AHR EMB MT-ND2 GRB14 CCDC17 PPM1K CRAT MAGT1 PRM3 MYOM3 UBL4B POMGNT1 PLOD2
Column: 12917_2020_2373_MOESM2_ESM.xlsx-X1-gene_symbol
Caption: change in levels of hyperactivity between day 0 and 96 h storage in Landrace, 10**2**  Additional file 2. Differentially expressed genes for change in levels of hyperactivity between day 0 and 96 h storage in Landrace. The results are presented with Ensembl gene id, gene symbol, gene name, fold change and significance level (FDR)

Paper: PMC7249385
